Paper: PMC11764921
Gene lists read by software from the paper's tables and supplementary files (Rummagene). Names were converted to human gene symbols, whatever the organism studied; row order is not kept.

Column: genes-16-00011.nxml-Table_2-Node2
Genes (5): MAPK1, MTOR, MKNK1, RPS6KA5, EIF4EBP1
